Paper: PMC11865596
Gene lists read by software from the paper's tables and supplementary files (Rummagene). Names were converted to human gene symbols, whatever the organism studied; row order is not kept.

Column: 41467_2025_56859_MOESM3_ESM.xlsx-Sheet1-Supplementary_Data_1
Genes (35): LARP7 RBM7 SF3B4 TUFM RBM10 CSTF1 ANXA2 GRWD1 TIAL1 TAF9 MICOS13 ILF3 GTPBP4 RPL14 DDX18 TAF12 SF3B1 TAF11 TAF5 SF3A3 SF3B2 LLPH TAF4 TAF8 TAF7 CDC5L TAF9B NOP56 RIOX1 SRSF2 CLK1 C1QBP MCM5 DBR1 RALY

Column: 41467_2025_56859_MOESM3_ESM.xlsx-Sheet3-74_specific_vRNA-interacting_host_proteins_in_PRVABC_59_infected_SK-N-BE_2_cells
Genes (38): CPSF6 PRKRA PRDX2 DDX17 IMP4 PTBP2 CWF19L1 LMNB1 TAF2 RBM15 CISD3 SNRPA SRSF6 PTBP1 DDX50 NCBP1 SUGP2 SRSF7 CCAR2 RABL6 ISG15 TRA2A SF3A2 PTBP3 TRA2B RBM14 CPSF1 TBP ILF2 FCF1 DHX9 CHERP OR2W3 SRSF3 ELAVL1 DDX28 PRDX1 SRSF4

Column: 41467_2025_56859_MOESM4_ESM.xlsx-Sheet1-Supplementary_Data_2
Genes (230): ELAVL1 RPL36 TUBB TMEM263 TUBA1B ACTN1 YTHDF3 RPS3 SND1 RTRAF RPL4 RPS14 LMNA RPL13 GGCT CSDE1 RPN2 LIN28B PRKCSH RPL15 RPS19 RPN1 FUBP1 SPATS2L RPL7A RPS10 EIF4A3 RPL8 RACK1 FMR1 CNOT1 ANXA1 SARNP EIF4G2 SNRPD2 IGF2BP1 SNRNP200 RPS9 HNRNPH2 RPS18 HNRNPM DDX3X FAU FXR1 VDAC1 HNRNPK HSP90AB1 EIF4A1 DDX6 HSPA8 ARHGDIA TUBA1C HNRNPF RPL23A PGK1 EEF2 ACTC1 A1CF EIF4H UPF1 HNRNPUL1 DDOST SERBP1 MSN RPS4X NPM1 CCN1 TNPO1 RPS28 HNRNPL EEF1A1 CLIC1 HELZ2 ASCC3 STT3B MAP4 YBX3 IGF2BP2 MT-ATP6 UBAP2 RPS23 HNRNPA3 ADAR SSBP1 SEC61A1 PDIA6 HNRNPH3 VARS1 PCBP1 GIGYF2 H2BC11 XRCC6 RPL12 RPSA BLMH MUCL1 RPL23 TRIM71 SYNCRIP ATXN2 FUBP3 HNRNPC PFN1 HNRNPA1 RPL35 SSR4 PURA GSDMA GCN1 RPS6 HSPA5 NXF1 HSP90B1 PPIA RPL11 HNRNPUL2 EDC4 DDX1 PRRC2A RPS3A XRCC5 MOV10 TRIM56 LDHA TSLIG3A SPATS2 MTTP HNRNPR YBX1 KTN1 CTSD PARP1 PURB EIF4G1 RPL6 VCL TCOF1 PEG10 STT3A RPL18 HNRNPA2B1 RPL3 NUCLEOLIN ALYREF MATR3 KHDRBS1 PUM1 RPL27 TAF15 HNRNPD PDIA4 CKAP4 SNRNP70 G3BP1 DDX39B CANX DDX5 RPL22 EIF3A HSPD1 SFPQ PSMA1 RPS25 G3BP2 FAM120A RTCB IGF2BP3 ALDOA FNDC3B EIF4B RPL34 PPIB UBAP2L UBC STAU1 RPS27A RPL7 EIF3B PRRC2C PABPC4 LAMP1 PCBP2 PSMA7 SYPL1 AHCY RPS20 RPS16 HMGA1 PBXIP1 RRBP1 CDSN PRKDC DAD1 LTF RPS26 ZC3HAV1 NUFIP2 PABPC1 RPL26 HDLBP LARP4 HNRNPH1 NONO TGM2 FXR2 SCGB1D2 RPL21 CSE1L FUS TRIM25 HNRNPU RPL27A RPS17 SRSF1 PSMB5 RAN ATXN2L CHD3 GEMIN5 SUMO2 RPL31 ACSL3 HSPA9 HNRNPA0 SLC25A5 H2AZ1 RPS13 ZNF326 RBMX RPS2
